Paper: PMC6491974
Source: Rummagene, which extracts columns of genes from supplementary tables. Genes are given as human symbols even where the study used another organism, and not in the table's order.

Column: CMI-21-na-s001.xlsx-Sheet1-Unnamed_0
Caption: Data S1 Supporting Information  Click here for additional data file
Genes (17): KITLG IL6 IL3 IL5 IL2 IL17A IL9 CCL5 TNF TNFRSF1A IL13 CSF2 IL4 TPO IL10 IFNG CSF3
